Gene lists read by software from the paper's tables and supplementary files (Rummagene). Names were converted to human gene symbols, whatever the organism studied; row order is not kept.

Genes (10): ARHGDIB, CD1C, CLEC10A, DOK2, GATM, MAF, MRC1, MYC, PTGS1, TGFBI
Column: 1479-5876-8-4.nxml--Unnamed_0
Caption: Some genes were markedly down-regulated in mDCs including CD1C, MAF, and CLEC10A (Table **4**)  Genes down-regulated during DC maturation that could be used as biomarkers for assessing mDCsGeneGenes down-regulated to a similar degree throughout maturationCD1CMYCMAFPTGS1DOK2Genes down-regulated most late in DC maturationTGFBIGATMARHGDIBMRC1CLEC10A

Genes (23): CCL4, CCL8, CD200, CXCL8, CYP27B1, EBI3, GADD45A, GBP1, HES4, IFIT3, IFITM1, IL6, IL7R, LAMP3, MT1B, MT1E, MT1G, MT1H, OASL, RGS1, RIPK2, SAT1, TNFAIP6
Column: 1479-5876-8-4.nxml--Unnamed_4

Paper: PMC2841589
